Gene lists read by software from the paper's tables and supplementary files (Rummagene). Names were converted to human gene symbols, whatever the organism studied; row order is not kept.

Genes (291): CDS1, ZSCAN18, NUPR1, WTIP, TTC39B, PLD6, SCGN, SLC16A2, CHMP1A, FBXO33, PHYH, P2RX6, B9D1, SRL, RHBDL3, BIRC3, KCNA1, UPP1, TRPC3, IL33, KLF9, KCNG1, ARHGAP28, ANKH, BAIAP3, PTPRA, RNASEH2A, EIF5A2, FBXO32, CCDC39, GABRA3, RRP7A, CLXN, SLIT1, RILPL2, LYSMD4, ST3GAL6, WDR86, OSR1, MYH7B, ALDH1A3, MOGAT1, CHID1, PGA3, NME7, COCH, HAPLN4, CTXN1, KLHDC8B, FCHSD1, KCNC3, PCBD1, PRKCD, TMEM108, CENPVL1, MAP9, SPTSSB, NCOA3, LYPD5, AMIGO2, KCNAB3, PRMT7, RNF157, DNAJC25-GNG10, SHD, NFIC, ANK1, SEMA7A, PVALB, E2F5, SYCP2, OSBPL6, NT5M, MYL5, DAPL1, SPAG4, GRIN3A, ZCCHC12, TG, ZYX, TRIM27, ESRRG, COL21A1, MAPK3, CHGA, ZCCHC18, RASGEF1C, PPP4R4, LY6H, DMKN, GLRA2, RASAL1, ACSL4, PEA15, PPM1M, MESP1, ASB13, SLC7A4, DYDC2, KCNA3, CD24, TCEA3, RAD54B, SLC26A11, ARHGAP6, RSPH9, ESRRA, ASPNAT, CORO6, GARIN5A, NEFH, ECM1, NANOS1, HR, MARCO, MPP1, PLCD4, PLAGL1, SERTAD4, JDP2, ANKRD6, PDE4A, EFR3A, KCNA5, GLCCI1, CAPSL, NSFL1C, SLC16A6, FAM149A, PPARGC1A, PKIA, GNG4, SMARCD3, KCNA2, GPR160, CPNE6, LRRC3B, ANKRD29, KLK5, NECAB2, DCAKD, FAM78A, POLR2L, KIRREL2, LRRC36, SYT2, IDI2, ATP2B4, STRBP, SSTR1, ECHDC3, SRA1, SIX4, PELI3, NECAB3, CCNI, CPAMD8, FGF9, KCNC1, GSG1, YPEL1, KCNN3, RET, ZNF365, TSPAN33, SLA, STAC2, USP45, PTGER4, SLC16A7, ARHGDIA, GPLD1, STS, GARIN1B, TMEM81, FABP7, FSTL1, GSTT1, ABCA6, UCHL3, RHBDD2, TIFA, PCSK5, DNAH5, DPYSL3, EEPD1, TWIST2, ARHGAP9, HS3ST1, EPN3, SLC24A2, GLRX2, FRAT1, PNMT, PDCD6, NOXO1, STAU2, TEKT2, CREM, SCN1B, SCN4B, RRAS2, C1R, LTBP4, RNF150, CFD, TMEM127, AGBL1, KLK10, NTSR1, VAMP1, TMSB10, MYH7, RAVER2, AKAP14, STARD5, MAOB, IGF1, SLC17A8, CPLX1, BEND6, IFFO1, SV2C, GLOD4, SYT17, CMYA5, PACRG, DDAH2, CACNB4, HTR1A, MAGED4B, SOST, TSPAN16, RBP4, NKAIN4, IGSF22, CAMK2G, PLXNC1, KREMEN1, SNX7, KCNC4, GUCA2B, THAP10, COX7A1, MMD, MSANTD1, FBLN7, GNG2, BHLHE40, DNAH14, OPRM1, GPR161, GABRA5, RELL2, SULF2, PRSS23, CHCHD6, KCNT1, VAV3, KCTD4, SCN1A, SEMA4F, KIF12, PTGER3, C4orf33, NEK2, RAB36, EPB41, CDR2L, SCRT1, SLC25A12, GYPE, ACAN, BATF3, PCDH19, FZD1, RAB27B, KNG1, LAG3, ASCL2, DCUN1D2, TUBD1, PXDNL, RAB37, WDR6, MYB, ISOC1, GLRA3, SERPINB9, ELMO3, IL13RA2
Column: 42003_2024_6956_MOESM3_ESM.xlsx-Table_S1-Unnamed_1

Paper: PMC11467331
